Source: Rummagene, which extracts columns of genes from supplementary tables. Genes are given as human symbols even where the study used another organism, and not in the table's order.

Genes (643): ACOX1, ITPR2, GINM1, GEM, NRP2, CEP170B, MASP1, MGAT4A, LMOD1, GPR88, PSMB8, MEPE, CPNE2, ENC1, SPTAN1, MFSD8, TPM1, TXNRD2, LRRN4CL, SGCD, CITED2, PPARGC1A, CNKSR2, RAB3IL1, SELENOI, SMOC2, RAPGEF4, ZHX3, TMT1A, OTUD1, TNFRSF1B, TRIM46, MYLK, MKNK1, KLHL8, VAMP2, ELK4, NEXMIF, PHLDB2, SYNM, KSR1, KTN1, NBEAL2, HSPA12B, C1QTNF1, KIF1B, RASD1, NEK3, CAMTA1, PAK3, EHD3, LAYN, SLCO3A1, FOXO3, CSF1R, BCL9, NTNG2, NOX4, TXNIP, CCDC71L, GAB2, TSHZ2, SLC16A2, GDF10, KLHL24, PDHB, RGS2, PLEKHM3, DAAM2, GBA2, DLC1, WBP1L, ZCCHC2, CAPZA1, NUS1, ZMIZ2, MPDZ, ABTB1, TCP11L2, TRPC4, TRIB2, ADCY5, MYH11, AGFG2, SLCO2B1, DRD1, VWA1, TBC1D5, STAT6, MERTK, MEF2C, MXD1, SORBS1, WDR26, PRSS16, RALBP1, PCDH20, GLB1L, DUSP4, ZNRF2, UBTF, PSTPIP1, CYS1, IL17RE, HFE, SPTBN1, GUCY1B1, SPATA13, SYNPO2, RNF169, IRF7, CARHSP1, CHRM2, PLAG1, BRPF1, ETS2, TOM1L2, LIFR, MARCHF8, MAP3K5, FAM43A, ARHGEF12, COL8A1, EPB41L5, JAK2, ZFP36L2, LNX1, TBL1XR1, DTNA, AKAP12, ZSWIM6, CEBPD, PREX2, CD47, LRRC32, TAOK2, TMTC1, CRIM1, GRK5, ARL5B, HECA, TMEM252, COA5, EBF1, CCR1, ENPP4, SESN1, MAT2B, MSX2, SFMBT1, TNS1, FOXO1, NRXN1, YPEL3, ABTB2, SPHK1, FCHSD1, MAN1A1, FOXF1, HHIPL1, TRAK1, MED14, SHROOM3, FAABTP, EXPH5, RBCK1, F13A1, GABARAPL1, ETV1, SOWAHC, CTPS2, PGR, SMARCD2, IFNLR1, PIK3R4, MITF, NET1, ACVRL1, ADD1, UBQLN4, DYRK1B, IL6ST, USP53, ACVR1B, ACAD11, OSBPL5, HK2, NPNT, ARHGAP20, SAMD4B, MGMT, CDH18, AGPAT4, FZD1, MGST1, UCK1, PLA2G15, C6, EPHA4, NAV3, ROBO2, PPARA, RGMA, CDKN1C, SPSB1, AKAP13, GDA, SULT1A1, FAM168B, C6orf47, BEST1, EREG, PLCB2, NOD1, CSRNP1, APCDD1, DZIP1L, FBXW11, A1CF, VCAN, MGP, TMEM140, IL33, PPL, LGALS9, NRCAM, IRGM, ISLR, EDNRB, LIN52, MMP17, CRISPLD2, STX12, ADAMTS15, KCNMB4, FAM180A, CYB5R1, DGKH, ID4, CPNE8, FAM219B, PLEKHA2, HIPK2, ZBTB20, EPN2, ARC, SSH2, KIDINS220, TTC38, DOCK5, GPD2, LRATD2, FGF10, PTGS1, NR2F2, TGFBR3, SLC39A8, SPRY1, SNRK, HSPA2, PFKFB3, APC2, CDKN1A, SEMA3D, RAB14, PIK3IP1, BRINP2, ZNFX1, CEP85L, JAM2, CPT1A, BCL2L1, RGS17, TOB2, PCBD1, TEF, PBX1, ID2, RND2, ADAMTSL2, PAQR4, RBPMS, KALRN, KANK2, KHNYN, ITGA8, CPEB1, HPGD, RFLNB, SMTN, AMIGO1, PAWR, TRPM3, USP54, PHKA1, NLGN1, ANGPT1, TMEFF2, FRRS1, ZBTB16, HSPB7, CREBRF, NIPAL1, GID4, TNFSF9, NRBP2, TRIM25, LSMEM1, SIN3A, NACC2, FLCN, FAM124A, ECE1, ADORA1, CXCL2, MEF2A, ANPEP, SLC2A4, RBMS2, CSGALNACT1, PCDH1, TSPAN17, MRAP2, H6PD, THNSL2, PLN, FZD4, CCND1, BTG2, NPLOC4, ADM, SLC33A1, IFFO2, SSPN, CDS2, MAP3K8, ACSBG1, CYRIA, STEAP3, HIP1, TENT5A, GNAI2, PAQR7, ADAM15, IL16, GRINA, PNKD, ITPR1, BMAL2, ARHGAP12, PIK3CA, SLC25A29, TNFAIP3, HYCC1, COL7A1, CSF1, ADHFE1, IRF1, PNPO, FOXJ3, NFKBIA, NR4A2, OSGIN1, ACER2, CDKN2AIP, PARVG, ANGPTL7, FBXO32, RAPGEF5, THEM6, SLC19A2, GAS1, CSMD2, SNAI1, HECW2, DCLK1, DTX3L, EZH1, CABLES1, FLOT2, SLC25A16, ITGB8, BLTP3B, NFKBIZ, ACE, FAM13A, SLC41A3, CORO6, MOCS1, DHX58, RALGAPA2, SLC6A8, FYCO1, LAPTM5, OXR1, PON3, GHR, LEP, CD302, NHS, CCNT2, RASA3, CPA6, CYP26B1, GPR37, ERBB2, GPX3, HSPB8, EFNB2, TBC1D2B, SMPD3, C1RL, DFFA, BMP2, GLUL, IBSP, BCKDHA, NAMPT, IRAG1, GNPTAB, TIFA, SEL1L, CDC37L1, NTNG1, TEFM, SATB2, ATRNL1, CBLB, SYNPO, KIF5C, TNFRSF11B, PLXNA2, SIGLEC1, RHOF, GRAMD2B, SCP2, SOCS2, ADRB2, MARS2, BTBD19, RAMP1, PSD4, CCNJ, SLC9A3, REEP2, ARID4A, CISD2, ANKRD44, CDC42EP3, ASPN, PDK2, SOX5, ITPK1, SULF2, SEMA5A, PLEKHG5, TRIP12, PCDHA12, DHRS3, CDC42BPG, RCAN2, CLASP1, PDLIM3, CALCRL, BCAM, SVOP, SLMAP, GNAI1, OXSM, MGST2, SC5D, CEBPB, DNASE2, TCAF2, IRAK3, BTBD3, RASSF2, FMO2, HAPLN1, RHOJ, PAPPA, SGK1, SLC41A2, N4BP1, SPECC1, CD274, MAX, ERC1, GNG11, ATG2B, COG7, ZMIZ1, CPED1, SIRPA, EPAS1, DBP, ITGA7, TNRC6B, ARL4A, METTL16, SACK1H, LSAMP, PRICKLE2, ZBTB44, PELI2, SLC25A46, FKBP5, PEAK1, OSBPL9, EEPD1, RPS6KA3, PTGFR, RFFL, EEF2K, PRDM16, MACF1, ZBTB10, ITPKC, PDGFRA, LONRF3, LGALSL, FGF7, TNIP2, SLC11A1, CAB39L, LASP1, RAB30, GPRIN3, TBX2, PIR, NEBL, LRRC14, ETS1, TGFA, PHF2, BACH1, MYADM, GSK3B, EPS8, COQ8A, PPP1R3C, ACSS3, NR4A3, ZFP36, RNASEL, NEDD4L, TSC22D3, STIM1, HYAL1, MYOCD, DDAH2, ADAMTS5, PSME3, CHST3, ECH1, MAB21L2, THSD1, XKR4, PTCH1, DNAJB4, TMCC1, FAT3, NR1D1, RBMS3, ASPH, SHROOM2, G3BP1, RASL10B, IRF9, HEPH, NFAT5, PCDHA4, PTPN9, BCL2L11, VDR, SPTSSA, TRIL, FERMT2, SEPTIN4, CLCN6, PLSCR1, EGF, APBB2, CBX7, SORBS2, PIK3R1, MT2A, MRPS14, TFDP2, ITGA1, PID1, AUTS2, SNX33, PDE4D, KANK1, HIPK1, SLC2A9, TASP1, ARRB1, SLF2, BICD1, SLC25A51, ASH1L, TIMP4, KLF9, TMEM231, ITGA3, FGF2, SPHKAP, AOC3, ARMC8, PHACTR2, ATAD1, BAIAP2, PELI1, FHIP2B, HERC3, RIMS1, ADCYAP1R1, OTUD7B, ANK2, CSTF2, HSD11B2, JUNB, URGCP, TBX3, ARRDC3, RIGI, ATOSA, CREG1, NXPH3, TMF1, NDRG1, MPP7, FEM1C, MR1, ARHGEF37, RETREG2, KMT2E, PARP14, HSPA12A, NQO1, EPB41L1
Column: 12864_2022_8646_MOESM1_ESM.xlsx-650_mRNA_data-Gene_symbol
Caption: order to verify the key sequencing data in the subsequent experiment, we initially selected **1**  Additional file 1

Paper: PMC9172120
